Source: Rummagene, which extracts columns of genes from supplementary tables. Genes are given as human symbols even where the study used another organism, and not in the table's order.

Genes (11): CYP1A2, CYP2A6, CYP2C8, CYP2D6, CYP2E1, CYP4F2, SLC15A2, SLC22A2, SLCO2B1, UGT1A1, UGT2B15
Column: pone.0272129.s007.docx-0-Gene
Caption: and WGS were encapsulated in the 41 inconsistencies between ClinPharmSeq and the previous publications (**S3 Table**)  Discrepancies in diplotype calling between previous publications and PyPGx’s analysis of whole genome sequencing and ClinPharmSeq data.(DOCX)  Click here for additional data file

Genes (5): CYP2C19, CYP2D6, DPYD, SLCO1B1, UGT1A1
Column: pone.0272129.s010.docx-0-Gene
Caption: a star allele with an unknown/uncertain function and changing the overall phenotype to ‘Indeterminate’ (**S6 Table**)  Discrepancies in phenotype calling between previous publications and PyPGx’s analysis of whole genome sequencing and ClinPharmSeq data.(DOCX)  Click here for additional data file

Genes (8): CYP2A6, CYP2C19, CYP2C8, CYP2C9, CYP2D6, DPYD, NAT2, UGT1A1
Column: pone.0272129.s008.docx-0-Gene
Caption: allelic inconsistencies were also ignored because they were specific to the genotype calling algorithm (**S4 Table**)  Star alleles excluded from comparison analysis with previously published diplotype data.(DOCX)  Click here for additional data file

Paper: PMC9333201
